Paper: PMC9743523
Gene lists read by software from the paper's tables and supplementary files (Rummagene). Names were converted to human gene symbols, whatever the organism studied; row order is not kept.

Column: 12864_2022_Article_9060.pdf-5-Gene
Genes (5): CDK1 FGF5 FGF7 FOXN1 PCNA
